Paper: PMC11176326
Gene lists read by software from the paper's tables and supplementary files (Rummagene). Names were converted to human gene symbols, whatever the organism studied; row order is not kept.

Column: 41408_2024_1078_MOESM1_ESM.pdf-0-gene
Genes (32): DNMT3A, GNAS, EZH2, IDH2, CTCF, ETV6, IKZF1, JAK2, JAK3, CBL, BCORL1, JAK1, EP300, CHEK2, ASXL1, CSF3R, CUX1, FLT3, FBXW7, ATRX, IDH1, ATM, GATA1, CDKN2A, GATA2, BRAF, CEBPA, BCOR, DDX41, CBLB, ASXL2, CALR

Column: 41408_2024_1078_MOESM1_ESM.pdf-1-gene
Genes (34): NOTCH1, SH2B3, RAD21, NPM1, STAT3, STAG1, TP53, SETBP1, SRSF2, WT1, NF1, SMC1A, RUNX1, U2AF1, SMC3, KMT2C, KDM6A, STAG2, NOTCH2, KIT, TET3, MYC, PPM1D, TET2, NRAS, PTPN11, SF3B1, KMT2D, PHF6, ZRSR2, MPL, RB1, PTEN, KRAS

Column: 41408_2024_1078_MOESM1_ESM.pdf-4-Unnamed_1
Genes (20): RAD21, NF1, KRAS, GATA2, U2AF1, WT1, TET2, FLT3, IDH1, KDM6A, EZH2, PTPN11, SMC3, NRAS, IDH2, EP300, RUNX1, CEBPA, NPM1, SRSF2

Column: 41408_2024_1078_MOESM1_ESM.pdf-5-NRAS
Genes (18): WT1, GATA2, EP300, RAD21, CSF3R, NPM1, BCOR, TET2, IDH1, NF1, CEBPA, RUNX1, KRAS, KDM6A, KIT, ASXL1, FLT3, FBXW7

Column: 41408_2024_1078_MOESM1_ESM.pdf-6-ATRX
Genes (17): RAD21, IDH2, TET2, FLT3, KRAS, NPM1, RUNX1, SF3B1, NRAS, U2AF1, GATA2, CBL, SRSF2, CEBPA, PTPN11, IDH1, SMC3

Column: 41408_2024_1078_MOESM1_ESM.pdf-7-FLT3
Genes (16): NRAS, FLT3, GATA2, CTCF, RUNX1, ASXL1, PPM1D, SF3B1, TET2, MYC, CEBPA, PTPN11, NPM1, ZRSR2, KRAS, CBL

Column: 41408_2024_1078_MOESM1_ESM.pdf-8-PTPN11
Genes (14): TP53, IDH1, PTPN11, FLT3, RUNX1, TET2, IKZF1, STAG2, WT1, KRAS, NRAS, NPM1, CEBPA, GATA2

Column: 41408_2024_1078_MOESM1_ESM.pdf-9-NRAS
Genes (19): NPM1, KMT2C, CEBPA, GATA2, BCORL1, NRAS, CBL, IDH2, RUNX1, SRSF2, CSF3R, MYC, IDH1, FLT3, PHF6, STAG2, TET2, WT1, EZH2

Column: 41408_2024_1078_MOESM1_ESM.pdf-10-STAG2
Genes (18): ASXL1, ASXL2, PHF6, GATA2, WT1, NF1, RUNX1, STAG2, EZH2, NRAS, KRAS, FLT3, IKZF1, CBL, IDH2, TET2, CEBPA, NPM1

Column: 41408_2024_1078_MOESM1_ESM.pdf-11-U2AF1
Genes (18): NPM1, ASXL1, TET2, WT1, RAD21, STAG2, BRAF, MYC, NRAS, PTPN11, RUNX1, SF3B1, IDH1, ASXL2, CEBPA, FLT3, GATA2, PHF6

Column: 41408_2024_1078_MOESM1_ESM.pdf-12-DNMT3_A
Genes (18): PTPN11, WT1, SRSF2, RAD21, NPM1, TET2, SMC1A, KMT2D, ASXL2, NRAS, KMT2C, IKZF1, GATA2, FLT3, IDH2, NF1, TP53, CEBPA

Column: 41408_2024_1078_MOESM1_ESM.pdf-13-FLT3
Genes (17): KIT, TET2, ETV6, BCORL1, STAG2, NPM1, KRAS, TP53, GATA2, EZH2, NRAS, SMC3, FLT3, CEBPA, BCOR, MYC, FBXW7

Column: 41408_2024_1078_MOESM1_ESM.pdf-14-WT1
Genes (19): WT1, RUNX1, RAD21, IDH2, CSF3R, CEBPA, SRSF2, CBL, FLT3, TET2, CHEK2, NPM1, JAK2, IDH1, NRAS, KDM6A, PTPN11, ETV6, EZH2

Column: 41408_2024_1078_MOESM1_ESM.pdf-15-NRAS
Genes (23): NF1, SMC1A, BCOR, NPM1, PHF6, KDM6A, CEBPA, IDH1, WT1, STAG2, FLT3, TP53, TET2, IDH2, FBXW7, U2AF1, ETV6, PTPN11, NRAS, IKZF1, GATA2, KRAS, CBL

Column: 41408_2024_1078_MOESM1_ESM.pdf-16-KRAS
Genes (22): NRAS, WT1, ZRSR2, PTPN11, RUNX1, CUX1, SRSF2, MYC, FLT3, IDH1, ASXL1, CSF3R, TET2, KRAS, BCOR, NPM1, EP300, BCORL1, STAG2, IDH2, ATRX, CBL

Column: 41408_2024_1078_MOESM1_ESM.pdf-17-MYC
Genes (18): FLT3, ASXL1, CSF3R, CUX1, DDX41, SF3B1, CEBPA, CBL, MYC, GATA2, NRAS, JAK3, RAD21, NPM1, WT1, RUNX1, PTPN11, IDH2

Column: 41408_2024_1078_MOESM1_ESM.pdf-18-NRAS
Genes (17): NPM1, U2AF1, WT1, NRAS, IDH1, ASXL1, KIT, TET2, PHF6, KRAS, EZH2, MYC, CEBPA, TP53, BCOR, FLT3, TET3

Column: 41408_2024_1078_MOESM1_ESM.pdf-19-DNMT3_A
Genes (17): BCORL1, WT1, PTPN11, NF1, KRAS, SMC1A, NPM1, NRAS, SMC3, BCOR, TET2, TP53, RUNX1, IDH2, FLT3, MYC, GATA2

Column: 41408_2024_1078_MOESM1_ESM.pdf-20-MYC
Genes (15): RUNX1, STAG2, BCORL1, SRSF2, EZH2, BCOR, FLT3, SMC3, NPM1, ATM, KRAS, TET2, PTPN11, WT1, NRAS

Column: 41408_2024_1078_MOESM1_ESM.pdf-21-PTPN11
Genes (5): TP53, BCOR, NPM1, PHF6, NRAS

Column: 41408_2024_1078_MOESM1_ESM.pdf-32-DNMT3A
Genes (40): KIT, PPM1D, ASXL1, NF1, NRAS, FBXW7, IDH2, IDH1, U2AF1, CBL, CSF3R, BCORL1, EZH2, KMT2D, JAK3, STAG2, MYC, PHF6, TP53, ATRX, PTPN11, GATA2, KDM6A, NPM1, RAD21, CEBPA, RUNX1, SMC3, SMC1A, SF3B1, ETV6, KMT2C, KRAS, BRAF, WT1, IKZF1, SRSF2, BCOR, EP300, TET2

Column: 41408_2024_1078_MOESM1_ESM.pdf-33-DNMT3A
Genes (32): KDM6A, EZH2, CEBPA, FBXW7, RAD21, WT1, CTCF, PHF6, ATRX, ATM, SMC3, IDH2, KRAS, CSF3R, NRAS, SMC1A, BRAF, U2AF1, IDH1, SRSF2, STAG2, GATA2, TET2, KIT, PTPN11, MYC, ZRSR2, CBL, PPM1D, NPM1, ASXL1, BCOR
